Source: Rummagene, which extracts columns of genes from supplementary tables. Genes are given as human symbols even where the study used another organism, and not in the table's order.

Genes (389): A2M ABLIM1 ABTB2 ACTN3 ACVRL1 ADAM11 ADAM22 ADAMTS19 ADGRB3 ADH1C ADORA2A ADRA1D AFAP1 AFF3 ALDH7A1 ALOX5AP ANKEF1 ANKS1B ANXA3 AOC1 APLN APLP1 ARHGAP29 ARHGEF28 ARHGEF9 ASIC1 ASIC4 ASPHD1 ATP10D ATXN1 AZIN2 B3GNT3 B4GALNT3 BAMBI BCL11A BEGAIN BEX1 BIN1 BMPER BRSK2 C12orf75 C19orf38 C1RL C1orf21 C1orf226 CA14 CALN1 CAPN11 CCL2 CCNO CD1D CD200R1 CD300LF CD48 CD93 CDA CDH2 CDH5 CDK18 CDON CFAP161 CFAP210 CHD5 CKMT1A CLMN CNIH2 COBLL1 COL21A1 COL24A1 COL27A1 COL2A1 COL6A1 COL6A2 COL6A6 COLGALT2 COMMD8 CPNE1 CRABP1 CRYBB1 CSAG1 CSAG3 CTF1 CYFIP2 CYP2J2 DAB2 DACH1 DDX25 DENND2B DEPTOR DHRS1 DHRS9 DISC1 DLG3 DMXL2 DNAAF11 DOCK10 DPYSL5 DUSP5 EGF EGR3 ENAH ENC1 ENPP4 ENTPD1 EPAS1 EPB41L1 EPB41L4A EPHA2 ETNK2 EVI2A EXTL1 F2RL2 F8 FAM50B FBLN1 FCER2 FEV FGD1 FGF13 FGFBP3 FLACC1 FMNL2 FRAS1 FREM1 FRK FSD1 FUT6 FYN GALNT14 GALNT3 GASK1A GATM GCNT4 GFI1 GJB2 GNB5 GOLGA7B GP5 GP9 GPR35 GPR63 GPR65 GPR85 GPRC5C GPRIN3 GPX8 HAPLN3 HECTD2 HEG1 HOMER1 HS3ST3A1 IFI16 IFI44L IFIT1 IGF2BP1 IGF2BP2 IGFBP5 IGLON5 IL17RE IL3RA IL6R IQSEC3 IRX3 ITGA8 ITGAM ITGB1BP2 ITGB5 JAG2 JAK3 JCAD KANK1 KCND1 KCNJ11 KCNK17 KCNMB4 KIF17 KIRREL2 KL KLF7 KLK1 KLRG1 KRT73 L1CAM L3MBTL1 LAMB1 LANCL3 LHFPL6 LIMCH1 LIN28B LINGO1 LMCD1 LMF1 LOC400499 LRATD1 LRIG3 LRP2 LRP3 LRRC20 LRRC4B LSM2 LURAP1L LY75 MAB21L1 MAFB MAG MAGEA12 MAGEA2B MAGEA3 MAP1B MAPK10 MCC MECOM MED12L MEGF6 MEIS1 MERTK MMRN1 MMRN2 MPL MPP2 MPPED2 MTX3 MVB12B MYO5A MYO5C MYOF NAV1 NCALD NCCRP1 NDUFS3 NEDD9 NFATC2 NGEF NKPD1 NKX3-1 NKX3-2 NOS1AP NOSTRIN NOTCH2NLC NPDC1 NR5A1 NRCAM NXF3 OGDHL OGFRL1 OLFM2 PADI4 PALD1 PCBP3 PCDH20 PCOLCE2 PCSK1 PDE4B PDE6G PDZD4 PERP PFN2 PGAP1 PIEZO2 PIWIL3 PKDCC PLA2G3 PLCE1 PLD4 PLEK PLEKHA6 PLEKHA7 PLEKHB1 PODXL PPM1L PPP1R14C PRAM1 PRKG2 PROCR PRR5L PRRT4 PRTFDC1 PRTG PTAFR PTGDR2 PTK7 PTPN14 PTPN5 PTPRCAP PTPRF PTPRU PXDC1 RAB27B RAB3C RAB44 RARB RASGRP1 RETN RGL1 RGS3 RNF157 ROPN1L RPS6KA2 RTKN2 RTN4R RUSC2 SAMHD1 SARDH SARM1 SCML1 SCRT2 SEMA3A SEPTIN10 SERPING1 SFRP5 SGCZ SGSM1 SH2D1B SH3RF2 SIGLEC15 SIGLEC5 SIGLEC9 SLA SLA2 SLC16A9 SLC1A3 SLC2A13 SLC35G1 SLC44A2 SLC8A3 SLCO3A1 SLFN11 SLFN5 SLITRK5 SMAD7 SMARCD3 SORT1 SOWAHC SOX8 SP9 SPEG SPX SRC STUM SULT1C2 SUSD5 SYT6 TBL1Y TBR1 TEAD4 TEK TERT TEX15 TGFB1I1 THBS1 TIGAR TLCD5 TM4SF1 TMEM132A TMEM170B TMEM37 TMIGD2 TNFSF15 TNIK TNR TP53I11 TRAF3IP3 TREML2 TRIM2 TRIM67 TRPC1 TRPM2 TSC22D3 TSNARE1 TTC39C TTC8 TTLL10 TUSC3 ULBP2 UNC5C USH1C VASH1 VIM VSTM2L WDR54 WFDC1 WLS ZBTB16 ZNF233 ZNF334 ZNF488 ZNF607 ZNF793 ZNF853
Column: 41417_2022_522_MOESM15_ESM.xlsx-Up_gene_Meta-Supplement_Table_7_Significant_genes_in_sublines
Caption: Supplement Table 7

Genes (172): ABCA1 ABCA8 ACHE ACP3 ACSBG1 ADAMTS4 ADD2 AGFG2 AHSP AKR1C1 AKR1C2 AKR1C3 ALAS2 ALDH3B1 APLNR APOL1 ARHGAP23 AZGP1 B3GNT8 C3 C4A C4B C5AR2 C8G CA1 CACNA1I CAPRIN2 CCR7 CD36 CDH12 CFAP43 CHRD CLCA1 CLIC3 COL26A1 COX6B2 CREB3L1 CST7 CTSE CXCR3 DDHD1 DDX53 DDX60 DDX60L DES DGAT1 DMTN DNAJA4 DYSF EDNRB EIF1AY EIF5A ENTHD1 ESPN EVPL FAM178B FMO5 FOXH1 GALNT5 GDF15 GLRX GNLY GPR153 GPT GRAP2 GRHL1 GULP1 H1-2 H2AC16 H2AC6 H2BC11 H2BC12 H2BC17 H3C8 HBB HBE1 HBG1 HBG2 HEMGN HES2 HMBS HPN HSH2D HYAL1 IGFBP7 IL1RAPL2 IL1RN IRAK2 IRF5 ITGB4 KIF21A KLF15 KRT13 KYNU LAMP3 LDHD MACF1 MAGEC2 MLXIPL MPP7 MRC2 MS4A2 MT1G MXD1 MYO6 MYRF NALF1 NFIA NHLRC4 NMNAT3 NOTUM NPTX1 NYAP1 OLFML2B OSGIN1 PCDH1 PCDHB5 PCGF5 PIWIL2 PKP3 PRKACA PRKD1 PRSS8 PTH2R RAG2 RBM47 RGCC RGL3 RNF182 SACK1A SDC4 SEC14L2 SELENBP1 SH2D3A SHISA7 SLC18B1 SLC26A2 SLC4A1 SLC6A19 SLC6A8 SLC6A9 SMIM5 SNX20 SNX22 SOX21 SPATA31H1 SPIN4 SQOR ST6GALNAC2 ST8SIA6 STXBP6 SYDE2 SYNPO2L TACC2 TGFB3 THPO TM4SF19 TMEM14C TMEM229B TMPRSS15 TMPRSS4 TPSAB1 TPSG1 TRIM29 TUBAL3 TUBB1 WDR72 YBX2 YPEL4 ZFP36L2 ZNF165 ZSCAN16
Column: 41417_2022_522_MOESM15_ESM.xlsx-Up_gene_Meta-Unnamed_1
Caption: Supplement Table 7

Genes (249): AAK1 ADAM11 ADAMTS19 ADAMTS4 ADAP1 ADCYAP1 ADGRG3 ADM2 AEBP1 AFP AHR AIF1 ANGPTL2 ANKRD55 APBB1 APOL4 ARAP3 ARG2 ARHGAP15 ARHGAP20 ARHGAP30 ARHGEF25 ARHGEF40 ASIC1 B4GALNT4 BCL2L1 BEGAIN BHLHE40 BRSK1 BTN2A2 CA5B CACNA1I CACNB1 CASTOR1 CBS CCDC116 CCDC136 CCDC9B CCR4 CD22 CD300A CD3D CD68 CD69 CD79B CDH23 CFH CFHR1 CHAC1 CIB3 CLEC10A CNIH2 COL6A5 CORO2A CORO6 CYP2J2 DACT3 DAPK2 DBN1 DDIT4 DENND1C DENND3 DIRAS3 DNAJB5 DNHD1 DUSP4 DUSP6 EFEMP2 ELFN2 EMX2 ENO2 ETV1 ETV4 ETV5 F12 FASN FCGR2B FGF2 FLVCR2 FOXA2 FOXA3 FOXB1 FRMD3 GATA2 GBP5 GGT5 GIPC3 GIPR GJA1 GJA5 GJB2 GK GLIS2 GNA14 GPC2 GPR132 GPR162 GPR3 GRAP2 GRIK5 GRIN2C H2BC9 HCK HCN1 HES7 HMGCS1 HOMER3 HSD17B14 IL10RA IL17RE IL1A IL1B INHBE INSIG1 ITGA5 ITGAX KCNE3 KIF21B KRT15 LAT LAT2 LCP2 LGALS12 LGALSL LIF LIMCH1 LOXL2 LPAR1 LPAR2 LRP8 LRRC4B LRRN3 MAFF MAGED1 MAP4K1 MCC ME1 MLLT11 MPZ MSMO1 MT1X MTMR11 MYEOV MYO1G NDRG2 NES NKD1 NKG7 NPPC NR5A2 NRP1 NTS NXPH4 OLIG2 OSM P3H3 PALM2AKAP2 PDE2A PDLIM2 PDP2 PHGDH PIK3R5 PKM PLA2G3 PLA2G6 PLCH1 PLEKHN1 PORCN PRF1 PRG2 PRUNE2 PSD2 PTGIR PTP4A3 PTPRD RAB11FIP4 RAB33A RAB3B RAB44 RASSF4 RCOR2 RFLNB RHEBL1 RHOB RIN1 RSKR RTN4RL2 RUNX2 S100A16 SCD SCN4A SDC1 SEC24D SEMA3F SEMA4A SERTM2 SH2D2A SH2D5 SH3BP1 SH3PXD2B SHANK1 SIGLEC12 SIGLEC14 SIGLEC6 SIRPB1 SLC15A3 SLC18A2 SLC38A1 SLC39A14 SLC45A3 SLC4A7 SLC6A6 SLC9A5 SLCO4C1 SOCS1 SPARC SPMIP8 SPRED1 SPRY4 SRRM3 ST3GAL4 STX1B SYT17 SYT3 TAFA2 TGM5 TMEM108 TMEM154 TMEM269 TMPRSS13 TMSB4X TNFRSF8 TOX2 TRERF1 TSC22D3 TSPAN15 TTC7B UBASH3B ULBP1 UNC5B USH1G VDR VEGFA VEPH1 VLDLR WNT11 YES1 ZBTB7C ZC3H12C
Column: 41417_2022_522_MOESM14_ESM.xlsx-Up_gene_Meta-Supplement_Table_6_Significant_genes_in_GM_parental_cells_and_two_sublines
Caption: other. When compared with the GM- parental cells, the expression levels of 250 and 11**6**  Supplement Table 6

Genes (115): ACE2 ACHE ACKR1 ADD2 AGFG2 AHSP AK8 ALAD ALAS2 APC2 AQP1 ARG1 ARHGAP23 ARMC9 ARPP21 ART4 ATF5 BTG2 CA1 CAPN5 CAT CD36 CD40LG CELA2A CITED4 CLIC3 COL18A1 CRB2 CREB3L3 CRYBG1 CTSE CYP3A5 DGKB DHRS13 DNAJA4 EDNRB ELF3 ENPP2 EPB42 EPOR ERMAP ESPN FAM110D FAM178B FAXDC2 FHDC1 FN3K FXYD3 GLRX GP1BB GPT GRHL3 GYPA GYPB GYPE HBB HBD HBZ HEMGN HES2 HLA-DQA1 HMBS HSPA12B IRF6 KIT KLHDC8A KRT13 LGALS3 LOXL4 LRRC7 LTBP1 MAMLD1 MFSD2B MGST3 MIMS2 MYO5B NHLRC4 PHOSPHO1 PIGQ PLLP POU3F2 PPOX PRDX2 REPS2 RFESD RNASE1 RTBDN SDC4 SEC14L3 SGK1 SLC16A9 SLC25A21 SLC38A5 SLC4A1 SMIM5 SNX22 SOWAHC SPNS2 SPTA1 SQOR ST6GALNAC2 TAX1BP3 TFRC TLCD4 TMEM184A TMEM72 TNFRSF19 TRIB2 TRIM29 TRIM68 TSPAN17 TTLL11 TUBB1 ZDHHC14 ZNF69
Column: 41417_2022_522_MOESM14_ESM.xlsx-Up_gene_Meta-Unnamed_1
Caption: other. When compared with the GM- parental cells, the expression levels of 250 and 11**6**  Supplement Table 6

Paper: PMC9842507
